Source: Rummagene, which extracts columns of genes from supplementary tables. Genes are given as human symbols even where the study used another organism, and not in the table's order.

Genes (5): BGLAP FGFR3 COL2A1 ACAN FGFR2
Column: ijms-24-01759.nxml--Gene
Caption: experimental steps were carefully followed per the manufacturer’s instructions. Primer sequences are listed in **Table 2**  Primer sequences for RT-qPCR of target genesRunx2OCNFGFR2FGFR3ACANCOL2A1β-actin

Paper: PMC9861678
